Gene lists read by software from the paper's tables and supplementary files (Rummagene). Names were converted to human gene symbols, whatever the organism studied; row order is not kept.

Genes (6): ADAM10, HDAC2, HSP90AA1, MKNK2, PRMT5, SLC5A2
Column: Supplementaryfile1.docx-0-Gene

Paper: PMC13739687
